Paper: PMC12095661
Source: Rummagene, which extracts columns of genes from supplementary tables. Genes are given as human symbols even where the study used another organism, and not in the table's order.

Column: 42003_2025_8123_MOESM1_ESM.pdf-11-TP53
Genes (7): RYR2, USH2A, MUC16, GATA3, MAP3K1, CDH1, FLG

Column: 42003_2025_8123_MOESM1_ESM.pdf-11-RYR2
Genes (49): NAV3, ZNF804A, RYR3, HRNR, FAT3, LRP2, ASTN1, ABCA13, ERICH3, NALCN, USH2A, ADGRG4, SORCS1, DMD, LRP1B, RELN, COL11A1, CDH10, OBSCN, PCDH15, PKHD1, ADAMTS12, RP1L1, CSMD2, FBN2, KMT2C, FLG, PCLO, ZNF536, RYR1, AHNAK2, PTPRD, HMCN1, PEG3, NRXN1, FAT4, NF1, CACNA1E, PCDH11X, PKHD1L1, PAPPA2, KEAP1, APOB, DNAH9, XIRP2, CSMD1, ANK2, ZFHX4, FAM135B

Column: 42003_2025_8123_MOESM1_ESM.pdf-12-SYNE1
Genes (49): COL22A1, DST, FMN2, HCN1, MUC5B, TG, PCDH17, LAMA1, ZNF831, KCNT2, TSHZ3, EPHA5, TENM1, PRUNE2, ASPM, ASXL3, TAF1L, CDH12, PLEC, ADGRL3, BRINP3, SPHKAP, CTNND2, LAMA2, MYH1, MYH2, DNAH3, COL5A2, DNAH5, DNAH11, UNC79, COL3A1, DNAH8, NEB, HYDIN, CDH9, AHNAK, ADGRB3, FAT1, NCKAP5, MXRA5, VCAN, TNN, PLXNA4, COL6A3, DOCK2, LTBP1, COL14A1, PXDNL

Column: 42003_2025_8123_MOESM1_ESM.pdf-13-SYNE2
Genes (47): TEX15, ASTN2, COL19A1, SLITRK2, PTPRZ1, CACNA1C, TRPA1, CNTNAP2, GPR158, MAGEC1, HECW1, LYST, CRB1, COL12A1, NLRP3, PLPPR4, PLCB1, TIAM1, DNAH7, SPEF2, SMARCA4, COL6A6, ADAMTS16, TLR4, FLNC, TRPS1, MYH4, TENM2, HGF, SETBP1, WDFY3, ZNF208, STYXL2, MYO18B, SEMA5A, CDH8, BLTP1, PKD1L1, CUBN, ZFPM2, LRRTM4, BIRC6, MGAM, EPHA6, CPS1, RIMS2, SLC8A1

Column: 42003_2025_8123_MOESM1_ESM.pdf-14-DCHS2
Genes (13): NOTCH4, THSD7A, GRID2, SLIT2, FER1L6, RGPD4, GRIN2A, LCT, SVEP1, SPEG, EPHA3, ITGA8, KIAA1549L

Column: 42003_2025_8123_MOESM1_ESM.pdf-57-Unnamed_0
Genes (25): MAGEC2, MAGEA6, MAGED1, MAGED4B, MAGEA8, PAGE5, MAGEF1, MAGEE1, MAGEA4, MAGED2, PAGE2B, MAGEA2, MAGED4, MAGEA11, MAGEA10, MAGEA1, MAGEA12, PAGE2, MAGEB2, PAGE1, MAGEB4, MAGEC1, MAGEE2, MAGEH1, MAGEA3

Column: 42003_2025_8123_MOESM1_ESM.pdf-58-Gene
Genes (18): CACNA2D4, CACNB1, CACNA1D, CACNB4, CACNA1S, CACNG1, CACNB2, CACNA1F, CACNA1E, CACNA2D2, CACNB3, CACNA1G, CACNA1C, CACNA1B, CACNA2D1, CACNA2D3, CACNA1H, CACNA1I

Column: 42003_2025_8123_MOESM1_ESM.pdf-59-CACNG2
Genes (52): KCNIP3, KCNC3, KCND1, CLCN2, KCNC1, CLCN4, KCNA3, CLCA2, KCNB2, KCNF1, KCMF1, KCNE3, CACNG4, CACNG6, KCNJ1, CLCC1, KCNH2, KCNH3, KCNC4, CLCNKA, KCNE1, KCNAB2, KCND3, KCNIP2, KCNJ10, CLCN6, KCNA2, KCNIP1, KCNAB3, KCNE4, KCND2, KCNH5, KCNA6, CLCF1, KCNH8, KCNH6, KCNG1, KCNIP4, KCNA5, KCNC2, KCNB1, KCNH1, CLCN5, CLCN7, KCNE5, KCNAB1, KCNA4, KCNE2, CLCNKB, CLCN3, KCNA7, KCNA1

Column: 42003_2025_8123_MOESM1_ESM.pdf-60-KCNJ11
Genes (53): KCTD11, KCTD17, KCTD2, KCNQ4, KCNMB1, KCNMB4, KCNJ2, KCNJ13, KCNJ6, KCNK17, KCNS3, KCTD14, KCNK1, KCNQ3, KCNT2, KCNJ14, KCNMB2, KCTD10, KCTD19, KCNMA1, KCTD15, KCNJ12, KCNJ15, KCTD18, KCNQ5, KCNN4, KCNS2, KCNK9, KCNN1, KCTD16, KCNMB3, KCTD21, KCNU1, KCNN3, KCNQ1, KCNQ2, KCNJ16, KCTD3, KCNK6, KCNS1, KCTD20, KCNK15, KCNK13, KCNN2, KCNJ8, KCNRG, KCTD1, KCTD13, KCNK5, KCNJ3, KCNT1, KCNJ5, KCNK2

Column: 42003_2025_8123_MOESM1_ESM.pdf-61-KCTD4
Genes (42): SCN5A, TRPM2, SCN7A, TRPM6, TRPC6, SCN4A, TRPV3, TRPA1, TRPC1, SCN2B, TRPM5, TRPM8, SCN4B, TRPC4AP, TRPM3, SCN9A, SCNM1, TRPV1, SCN11A, SCN3B, SCN8A, TRPT1, SCNN1A, SCN2A, KCTD6, KCTD9, KCTD7, SCN3A, SCN1A, TRPM7, TRPC3, TRPC4, SCN1B, TRPV2, TRPM4, SCNN1B, TRPV4, TRPS1, SCNN1G, SCNN1D, TRPV6, KCTD5

Column: 42003_2025_8123_MOESM1_ESM.pdf-63-Gene
Genes (44): ADRA1B, ADRB2, GRK2, GRK3, HTR1E, GABRD, CHRNA6, HTR2A, GABRQ, DRD5, ADRB1, CHRNA2, GABRA2, GABRA3, GABBR2, GABRE, CHRNA9, HTR3A, GABRA5, GABARAPL2, ADRM1, GABARAP, ADRA2A, CHRNA5, DRD2, CHRM1, CHRM3, ADPRS, HTR1D, CHRNB4, ADPRH, CHRM4, GABARAPL1, GABRG2, CHRM2, ADRA1A, HTR3C, GABRA1, GRM1, GRM2, ADRA2B, GABRA4, ADPRHL1, DRD1

Column: 42003_2025_8123_MOESM1_ESM.pdf-64-GRM3
Genes (50): RYR2, GRIN1, GRIK4, RYR1, EPHB4, EPHX2, GRID1, GRIK1, EPHA5, HRH3, GRIK2, HRH4, EPHA6, GRIN3A, EPHA10, GRIN2C, HRH1, GRM7, EPHB6, EPHX3, EPHA8, EPHB2, EPHA2, RYR3, GRINA, GRIA3, GRM6, GRIN2A, GRIPAP1, HRH2, GRIN2B, EPHB1, EPHB3, GRIP1, GRM5, OPRK1, EPHA1, GRIK5, EPHA3, EPHA7, GRM4, GRIA4, EPHX1, GRIK3, OPRD1, GRM8, OPRL1, GRIA1, EPHX4, EPHA4

Column: 42003_2025_8123_MOESM1_ESM.pdf-65-EFNA1
Genes (16): EFNA5, ROBO4, EFNA4, EFNB2, EFNB1, ROBO3, ROBO1, NTRK1, EFNB3, NMU, NTRK2, NMUR2, NMUR1, EFNA3, ROBO2, NTRK3

Column: 42003_2025_8123_MOESM1_ESM.pdf-66-Unnamed_0
Genes (11): COL1A1, COL19A1, COL11A2, COL17A1, COL11A1, COL14A1, COL16A1, COL15A1, COL12A1, COL10A1, COL13A1

Column: 42003_2025_8123_MOESM1_ESM.pdf-67-COL1A2
Genes (47): MMP1, COL8A1, COL20A1, LOX, COL5A2, MMP27, COL6A3, ADAM11, ECM2, COL21A1, COL4A4, COL3A1, COL2A1, COL7A1, COL4A1, MMP11, COL4A6, ADAM15, ADAM23, COL4A2, COL6A6, COL4A3, ADAM33, ADAM28, ADAM19, COL6A1, MMP14, ADAM22, COL22A1, ADAM2, ADAM9, ADAM8, MMP10, ADAM12, MMP13, ADAM29, MMP9, COL25A1, ADAM10, COL5A1, COL24A1, COL9A1, ECM1, MMP3, ADAM32, ADAM17, ADAM21

Column: 42003_2025_8123_MOESM1_ESM.pdf-68-ADAMDEC
Genes (44): COMP, CST6, CST9L, CST9, ADAMTS9, ADAMTSL3, ADAMTS19, ADAMTS7, CST1, FRAS1, ADAMTS5, TIMP2, FREM1, ADAMTS13, ADAMTS1, FBN2, CST5, SERPINB2, ADAMTSL1, CST7, ADAMTS3, ADAMTS10, FBN3, BIRC5, TIMP4, ADAMTS15, ADAMTS12, ADAMTS18, ADAMTS4, TIMP1, ADAMTS6, ADAMTS2, ADAMTSL2, FREM2, TIMP3, ADAMTS17, ADAMTS14, ADAMTSL4, ADAMTS16, CST4, ADAMTS8, ADAMTSL5, SERPINB3, CST2

Column: 42003_2025_8123_MOESM1_ESM.pdf-69-SERPINB5
Genes (43): CA10, EPAS1, SPP1, KRT79, MATN2, HIF1A, KRT5, MUC13, FGA, SERPINB7, CA11, FGB, MUC7, MUC20, SFTPB, HIF1AN, CA13, CD36, MUC1, MUC6, CA14, MUC5B, FGG, KRT6A, CA12, MUC16, MATN3, MUC4, MUC15, SFTPD, SFTA2, MUC21, CA1, MUC2, CD34, KRT1, KRT6B, VTN, SFTPC, KRT6C, SFTPA2, HIF3A, SFTPA1

Column: 42003_2025_8123_MOESM1_ESM.pdf-70-CA2
Genes (29): ANGPTL1, EDN1, CA3, CA6, CA4, ANG, FLT3, KDR, ANGPTL6, FLT1, EDNRB, ANGPTL4, FLT3LG, EDNRA, EDN3, VEGFC, CA5B, FLT4, ANGPT1, ANGPTL5, CA9, CA8, EDN2, VEGFA, ANGPTL7, ANGPT4, VEGFB, ANGPTL2, ANGPT2
